Source: Rummagene, which extracts columns of genes from supplementary tables. Genes are given as human symbols even where the study used another organism, and not in the table's order.

Genes (19): C9orf72, CAPRIN1, DDX3X, DYRK3, EIF2S1, EIF3B, EIF4A1, ENDOV, FMR1, G3BP1, G3BP2, OGFOD1, TARDBP, TIA1, TRIM21, UBAP2L, VCP, YTHDF1, ZFAND1
Column: 12967_2026_8888_MOESM1_ESM.pdf-0-Unnamed_0

Genes (22): ANG, CSDE1, DAZAP2, EIF2AK2, EIF4G1, FAF2, FXR1, GRB7, LSM14A, MCRIP1, MCRIP2, NUFIP2, PRRC2C, SPATS2L, STYXL1, TRIM25, USP10, YBX1, YTHDF2, YTHDF3, ZFP36, ZNFX1
Column: 12967_2026_8888_MOESM1_ESM.pdf-1-Unnamed_0

Genes (21): ATXN2, ATXN2L, CASC3, DDX1, DDX6, DHX36, DHX9, EIF4E, ELAVL1, FXR2, HABP4, HDAC6, IGF2BP1, IGF2BP2, IGF2BP3, LARP1, LARP4, MOV10, PABPC4L, QKI, TIAL1
Column: 12967_2026_8888_MOESM1_ESM.pdf-2-Unnamed_0

Genes (21): CELF1, CSNK2A1, DERA, FUS, HNRNPA1, HNRNPK, KHSRP, KPNB1, MAPT, NXF1, PABPC4, PKP1, PQBP1, PRKAA1, PRKAA2, PRKRA, PRMT1, RPS23, SSB, STAU1, ZC3H12A
Column: 12967_2026_8888_MOESM1_ESM.pdf-3-Unnamed_0

Genes (22): BECN1, CCT3, CCT6A, CIRBP, DCP1A, DYNC1H1, EIF2S2, EIF3A, EWSR1, HNRNPA2B1, HNRNPR, HSPA5, HSPA8, HSPA9, HSPD1, PARP12, PUM2, RPL4, SERBP1, STAU2, SYNCRIP, TCP1
Column: 12967_2026_8888_MOESM1_ESM.pdf-4-Unnamed_0

Genes (21): ANXA11, CCT5, DDX21, EEF2, EIF3F, EIF3G, EIF4B, EIF4G2, H1-2, HIPK2, HNRNPC, HNRNPM, HSPA1A, LIN28A, RACK1, RPL7A, RPLP0, RPS3, TDRD3, XRCC6, ZC3H12D
Column: 12967_2026_8888_MOESM1_ESM.pdf-5-Unnamed_0

Genes (22): BICD1, CDK1, DIPK1C, DSP, HSF1, HSP90AA1, HSPA4, KHDRBS1, KLC1, KPNA2, LMNA, NANOS3, PES1, PFN1, PRR5L, RBPMS2, RNF135, ROCK1, RPL23, RPN1, TSLIG3A, ZFP36L1
Column: 12967_2026_8888_MOESM1_ESM.pdf-6-Unnamed_0

Genes (21): ATAD3A, ATP5F1A, CSE1L, CSNK2B, DDX19B, EIF3E, H1-10, HNRNPA3, ILF3, MARS1, MCM7, MTHFD1, PKM, PRMT5, PSMD2, RIGI, RTCB, SRP68, TXN, VIM, YARS1
Column: 12967_2026_8888_MOESM1_ESM.pdf-7-Unnamed_0

Genes (22): ALDH18A1, CCT2, DDX39A, DSC1, EIF3L, ENO1, FLNA, IMPDH2, LBR, MAPKAPK2, NPM1, NUCLEOLIN, RBFOX1, RPL15, RPL27A, RPL3, RPS14, RPS6, RSL1D1, SRSF3, TUBA1B, TUBB4B
Column: 12967_2026_8888_MOESM1_ESM.pdf-8-Unnamed_0

Genes (21): CSNK2A2, DDX17, DHX30, EEF1G, FAM120A, FUBP3, GAPDH, GSDMD, HSP90AB1, MYH9, PHGDH, PRKDC, RBMX, RFC4, RPL13, RPL23A, RPS18, RPS7, TUBB, YBX3, YWHAQ
Column: 12967_2026_8888_MOESM1_ESM.pdf-9-Unnamed_0

Genes (21): ATP1A1, ATP5F1B, C1QBP, CCT8, DYRK1A, EPRS1, GLE1, JUP, LDHB, MATR3, MCM6, NOP56, PCBP2, PPIA, PSMC1, RPL18, SLC3A2, SRSF4, TRAP1, TUBA1A, XRCC5
Column: 12967_2026_8888_MOESM1_ESM.pdf-10-Unnamed_0

Genes (22): ATP2A2, CANX, CCT4, CCT7, CHD4, EIF2S3, EIF4EBP1, GCN1, HNRNPD, IARS1, NACA, OAT, PDHB, PHB2, PSMD7, RPS5, RUVBL2, SF3B1, SLC25A5, TFRC, TIMM50, UBQLN2
Column: 12967_2026_8888_MOESM1_ESM.pdf-11-Unnamed_0

Genes (21): ABCF2, CTPS1, CTTN, DDX18, ESYT1, GTF2I, ILF2, LMNB1, LRPPRC, NONO, PSMC2, PSMD11, RPL11, SDHA, SLC25A11, SLC25A13, SLC25A6, TAF15, TUBB6, YWHAE, YWHAG
Column: 12967_2026_8888_MOESM1_ESM.pdf-12-Unnamed_0

Genes (21): DCTN2, DDX54, DKC1, DNAJA1, EIF4A3, H1-3, H4C1, HNRNPH1, MAPK8, MMS19, MTA2, NASP, PSMD13, PSMD4, RARS1, RPL19, RPL22, RPS3A, SRP72, TUFM, VAT1
Column: 12967_2026_8888_MOESM1_ESM.pdf-13-Unnamed_0

Genes (20): ACADM, BUB3, CARM1, CFL1, FBL, GSK3A, HADHB, HNRNPUL1, IDH1, IDH3A, MTHFD2, NSDHL, NSF, NUP205, PAICS, RPS27A, RPS8, SPTLC1, UPF1, VKORC1
Column: 12967_2026_8888_MOESM1_ESM.pdf-14-Unnamed_0

Genes (19): ACSL3, ADAR, COPG2, CYP20A1, EEF1D, FAM162A, H2BC5, HNRNPUL2, PRDX1, PRDX6, PRMT6, PRMT8, PSMD3, PTGES3, PUM1, RANBP1, SAE1, SQSTM1, TOR1AIP1
Column: 12967_2026_8888_MOESM1_ESM.pdf-15-Unnamed_0

Genes (21): ANXA1, CDC73, CHORDC1, CPSF6, DDX19A, DDX50, EIF3I, EIF5A, FASN, FLNB, FTSJ3, H2AZ2, HNRNPAB, HSPA6, MAGOHB, MCM4, PPP2R1A, RNH1, RPS4X, U2AF1, UBA1
Column: 12967_2026_8888_MOESM1_ESM.pdf-16-Unnamed_0

Genes (20): ANXA6, ATAD2, EIF3D, IPO7, MAGED2, MAP4, MCM5, NOP58, NUDC, PELO, PURA, RBBP4, RBM26, RBM4, RPL24, RTRAF, S100A9, SFPQ, TUBA1C, YWHAB
Column: 12967_2026_8888_MOESM1_ESM.pdf-17-Unnamed_0

Paper: PMC13791624
